Source: Rummagene, which extracts columns of genes from supplementary tables. Genes are given as human symbols even where the study used another organism, and not in the table's order.

Genes (16): BCAR1 CTRB1 FA2H WDR59 CFDP1 CHST5 TMEM170A CTRB2 GABARAPL2 KARS1 CHST6 ZNRF1 ADAT1 ZFP1 TMEM231 LDHD
Column: mmc2.xlsx-Table_S4-Unnamed_10
Caption: NB and CAD returned 218 SNPs with the same direction of association (same effect) (**Table S1**)  Document S2. Tables S1–S6

Paper: PMC9678964
